Paper: PMC11079515
Source: Rummagene, which extracts columns of genes from supplementary tables. Genes are given as human symbols even where the study used another organism, and not in the table's order.

Column: ir-2023-00115.nxml-Table_2-DNA_methylation
Genes (10): CD274, CDKN2A, EVL, HLTF, IGF2, IGFBP3, MGMT, QKI, SST, TFAP2E
